Paper: PMC7907089
Gene lists read by software from the paper's tables and supplementary files (Rummagene). Names were converted to human gene symbols, whatever the organism studied; row order is not kept.

Column: 41598_2021_84161_MOESM1_ESM.docx-0-Gene
Caption: RNeasy Mini plus kit (Qiagen, Valencia, CA). Primers specific for target genes (Supplementary Table **1**)  Supplementary Table 1
Genes (15): ITGB2, ITGA3, ITGA11, ITGA2, ITGA4, ITGB1, MMP2, ITGB3, ITGAV, ITGA6, TIMP2, GAPDH, ITGA1, ITGB7, ITGA5
